Paper: PMC5668068
Source: Rummagene, which extracts columns of genes from supplementary tables. Genes are given as human symbols even where the study used another organism, and not in the table's order.

Column: oncotarget-08-79556-s002.docx-0-Supplementary_table_5_List_of_85_genes_before_manual_inspection_to_shortlist_the_final_6_targets
Caption: This gave a final list of 85 genes (**Supplementary Table 5**)
Genes (85): ACAP2, AGTR1, ANO1, ATP11B, ATP13A3, B3GALNT1, C1RL, CA3, CCT5, CLDND1, CTHRC1, CTTN, CYCS, DERL1, DGKG, DHCR7, EIF5A2, EXOC3, FBXO32, FBXO4, FBXO45, FYTTD1, GAPDH, GNB4, GOLIM4, GPR171, GPR87, GYG1, HSF1, IL1RAP, IL7R, KLHL38, KNG1, LMLN, LPCAT1, MCF2L2, MRPL47, NADSYN1, NIT2, ODF1, OSR2, OTULIN, P2RY12, P2RY14, PDCD10, PDCD6, PEX5L, PLCH1, PLEKHG4B, PLOD2, PPFIA1, PRKCI, PRLR, PSCA, RASA2, RDH10, RIMOC1, RNF168, RPL22L1, RPL39L, RPL8, RUBCN, RYK, SENP2, SHANK2, SKP2, SLC12A7, SLC2A2, SLC33A1, SQLE, SSR3, THEM6, TM4SF19, TM4SF4, TP53INP2, TPPP, TRHR, TRPC1, TTPAL, UBXN7, UGT3A2, WDR53, YWHAZ, ZDHHC23, ZNF16
